Paper: PMC9382581
Gene lists read by software from the paper's tables and supplementary files (Rummagene). Names were converted to human gene symbols, whatever the organism studied; row order is not kept.

Column: Table_1.xlsx-Sheet1-Ensembl_ID
Caption: the long-read data. The PCR primers are shown schematically ( Figure 3C ; see **Supplemental Table S1**)  Click here for additional data file
Genes (1177): A4GALT AAAS AADAT AASDH ABCA5 ABCC4 ABHD11 ABHD5 ABTB1 ACAT1 ACD ACOT2 ACP3 ACTMAP ACTN4 ADAM28 ADAMTSL5 ADAT2 ADCK5 AFAP1L1 AFG2A AGO3 AGO4 AGXT AHNAK AK3 AKAP19 AKAP8 AKR1A1 AKT1 ALDH3B1 ALS2CL AMFR ANKRD36 ANO5 ANP32B APOB APOL1 APOL2 ARG2 ARHGAP21 ARHGAP33 ARHGAP45 ARHGEF3 ARID4A ARID5A ARID5B ARL5B ARL6 ARMCX3 ARV1 ARVCF ASCC1 ASMTL ASTE1 ATAD3A ATF1 ATL1 ATM ATP10D ATP11A ATP11B ATP2C2 ATP6V0D1 ATRX ATXN1 ATXN7 ATXN7L1 ATXN7L2 AURKB AXIN1 BAP1 BBIP1 BBS4 BCAM BCL2L11 BCL9L BCOR BCS1L BICRAL BIRC3 BLTP2 BMP3 BMP4 BMS1 BOK BORCS5 BPHL BPNT2 BRINP1 BRWD3 BTBD9 BTD BTN2A2 BUD13 BYSL C17orf75 C18orf54 C1D C1orf174 C1orf52 C1orf56 C4BPA C6orf62 CA13 CA5A CA8 CAMKMT CAMSAP1 CARD10 CASP7 CBLC CBX3 CCDC142 CCDC187 CCDC25 CCDC32 CCDC57 CCDC77 CCDC88A CCDC88C CCDC90B CCNA2 CCNG2 CCZ1 CD55 CD63 CDC42BPA CDH26 CDK10 CDKAL1 CDKN2B CDS1 CDYL CENPC CENPE CENPI CENPQ CENPT CENPX CEP104 CEP126 CEP128 CEP170 CEP44 CEP57L1 CEP85L CEP97 CERS6 CERT1 CFAP36 CFL2 CGRRF1 CHIC2 CHMP4C CHN1 CHST12 CIAO2A CISD1 CITED2 CIZ1 CKMT1A CKMT1B CLASP2 CLCN4 CLDN4 CLIC4 CLIP1 CLP1 CLPB CLPTM1L CNEP1R1 CNKSR1 CNRIP1 CNTRL COIL COL1A1 COL22A1 COL4A4 COX17 COX4I1 COX5A COX6C COX7A2 COX7A2L COX7B CPEB2 CPLX1 CPT1A CRACR2B CRISPLD2 CRYBG3 CRYM CSNK1G3 CSRNP3 CTSF CWC27 CXCR4 CYB5R4 CYP2J2 CYP3A5 DBNDD1 DCBLD1 DCHS1 DCPS DCTN3 DDA1 DDAH2 DDB2 DDX59 DDX6 DDX60L DEGS1 DENND4B DENND6B DERL3 DHFR2 DHX40 DIMT1 DLG5 DMAC2 DMXL2 DNAH14 DNAJC13 DNAJC2 DNASE1 DOCK10 DOCK11 DOHH DSG2 DSTYK DTNB DTNBP1 DTYMK DUSP10 DUSP12 DUSP14 DUSP15 DUSP22 DYNC2H1 DYNC2I1 DYRK1A DYRK2 DYRK3 E2F1 E2F2 E2F4 EEF2K EEF2KMT EEFSEC EFHC1 EHD3 EIF2A EIF2AK4 EIF2S2 EIF3G ELAPOR2 ELOB ELOC ELOVL5 EMC2 EML3 ENAH ENGASE ENO2 ENOSF1 ENPP5 ENTPD3 ENTPD5 ENTPD8 EOGT EPB41L1 EPB41L3 EPC1 EPC2 EPG5 EPHA2 EPHB1 EPHX2 EPM2AIP1 EPS8L3 ERCC1 ERCC4 ERI1 ERMP1 ESCO1 ESCO2 ESD ESYT2 ETAA1 ETNK1 EXOG EYA4 F12 FAM133B FAM169A FAM171B FAM217B FAM219A FAM219B FAM3A FAM3B FAM76B FAM81A FANCL FAP FAR2 FARSB FASTK FAT1 FAXDC2 FBL FBRS FBXL2 FBXL20 FBXL4 FBXO30 FBXO32 FBXO41 FBXO42 FBXO8 FBXW2 FERRY3 FGF9 FHDC1 FHIP2A FHIP2B FIGN FILIP1L FKBP3 FKRP FKTN FNBP1 FOS FOXA3 FRAS1 FREM1 FRMD3 FRS2 FRY FTSJ1 FUCA2 FUT2 GABARAPL2 GABRA2 GABRB2 GAD1 GALE GALM GALNT16 GALNT7 GARRE1 GBA2 GCFC2 GEM GFUS GHITM GID8 GINS2 GK5 GLO1 GLRB GLT8D1 GLYCTK GMCL1 GMEB2 GNA12 GNB2 GNL3L GNPDA2 GON7 GPHRB GRB7 GRHL1 GRIK2 GRM2 GSTK1 GTF2B GTF2H2 GTPBP8 GTSF1 GUCY1A1 GYG1 H6PD HAS3 HAUS8 HECTD2 HECW2 HELB HELQ HEMK1 HENMT1 HIKESHI HINT1 HIPK1 HIPK3 HK2 HNRNPH1 HOXA3 HOXB7 HPS5 HPSE HROB HS6ST1 HSF2BP HSPA12A HSPG2 HTRA2 HUS1 ICE1 IFI27L1 IFIT3 IFT25 IFT46 IFT57 IFT74 IGF1R IGFBP5 IGFBPL1 IGSF10 IGSF11 IKBKG IL10RA IL17RD IL22RA1 ILDR2 INA ING1 INO80E INPP5B INPP5J INTU IQCE IRAK4 IRF1 IRF5 ISCA1 ISYNA1 ITGB3BP ITPR1 ITPR3 ITSN1 ITSN2 JADE2 JAGN1 JMJD8 JOSD1 JRK KAT5 KAT6B KCNA2 KCNK5 KCTD3 KIAA0232 KIAA1143 KICS2 KIF12 KIF13B KIF14 KIF18A KIF1C KIF20B KIF21A KIF21B KIF5A KIF5B KITLG KIZ KLF5 KLHL28 KMT2A KNOP1 KRABD3 KXD1 L3MBTL3 LAMTOR1 LAMTOR5 LARP4B LCLAT1 LCMT1 LCORL LDLRAD1 LETM1 LETMD1 LGR6 LHFPL5 LHX6 LIF LIG4 LINS1 LIPT2 LMAN1 LMBR1L LOC102723996 LPIN3 LPXN LRAT LRATD2 LRP12 LRP4 LRRC75A LRRFIP1 LRRIQ1 LRRN4 LSM12 LSM7 LTO1 LUC7L LYPLAL1 LYRM7 LZIC LZTFL1 LZTS2 MACF1 MAK MAN2A2 MANBAL MAOA MAP2 MAP3K1 MAP3K7CL MAP3K9 MAP9 MAPK14 MAPK8 MAPKAPK2 MARCHF11 MAST3 MAST4 MBD4 MBOAT1 MCM9 MCPH1 MCUR1 ME2 ME3 MECR MED13L MED30 MED31 MEIOC MELTF METAP1D METTL17 METTL18 METTL22 METTL2A MFF MFHAS1 MFSD8 MICALL2 MIDEAS MITD1 MKNK1 MLLT10 MLX MMAA MMD MMP14 MMS22L MMUT MORN1 MPHOSPH8 MPP3 MPPE1 MRM3 MRPL1 MRPL17 MRPL32 MRPL48 MRPS10 MRPS18A MRPS22 MRPS23 MRPS31 MRPS5 MRTO4 MSL2 MTBP MTIF3 MTMR1 MTMR11 MTRF1L MTX1 MVD MYDGF MYO3A MYSM1 NAA20 NABP2 NAGK NASP NAV2 NBPF15 NBPF8 NCOA2 NCOA3 NCOA7 NDUFB9 NDUFS6 NDUFS7 NECAB3 NEDD4 NEDD9 NEFH NEIL2 NEK3 NEK8 NFKB1 NFKBIL1 NID1 NINL NIP7 NIPAL1 NIT2 NKAPD1 NKIRAS1 NLRX1 NMI NMRK1 NOD1 NOL8 NOMO1 NOTCH2 NPHS1 NPL NPLOC4 NPRL3 NQO2 NR1D1 NR3C2 NRCAM NRF1 NRSN1 NSUN3 NT5DC1 NT5E NTPCR NUAK2 NUB1 NUBPL NUDCD2 NUDT9 NUP42 OARD1 OBI1 OBSL1 ODAD4 OFD1 OGG1 OPTN ORC6 OSBPL11 OSGEPL1 OXA1L OXNAD1 P2RY6 PAAF1 PACS1 PACSIN2 PAH PALM2AKAP2 PAPPA PAPSS2 PAQR3 PARD6B PARK7 PARM1 PARP3 PATZ1 PAXBP1 PAXIP1 PBLD PCDH1 PCDHB5 PCGF2 PCGF5 PCNX1 PDCD5 PDCL3 PDE5A PDP2 PDS5B PDSS2 PDXK PELI2 PER2 PEX13 PGAP2 PGGHG PGM2L1 PGPEP1 PHF12 PHF21A PHLDB3 PHLPP1 PI4KA PIGC PIGU PIGV PIK3IP1 PIKFYVE PIM2 PIP4K2B PIP4P2 PITHD1 PITPNA PJA2 PLA2G6 PLCB4 PLD1 PLEK2 PLEKHA2 PLEKHA8 PLEKHB1 PLEKHM2 PLK3 PLXDC2 PMPCB PNISR PNLDC1 PNPLA3 PNPLA7 POLE2 POLG2 POLH POLK POLQ POLR1G POM121 POM121C POPDC1 POU2AF3 PPCDC PPCS PPFIA1 PPIG PPL PPP1CA PPP1R13B PPP1R13L PPP1R7 PPP2R3C PPRC1 PRDX4 PRDX5 PRELID2 PRICKLE2 PRIMPOL PRKAG1 PRKCD PROC PRR3 PRRT3 PRSS1 PRSS2 PRSS8 PRXL2A PSMA5 PSMB5 PSMB6 PSMB9 PSMC1 PSPH PTAR1 PTCD2 PTCH1 PTPN6 PTPN9 PTPRH PTTG1 PUS7L PWWP2A PXMP4 QDPR R3HCC1L RAB29 RAB34 RAB36 RAB37 RAB6B RAD51B RAD52 RAD9A RALGAPA1 RALGPS1 RALGPS2 RAP1GAP2 RARB RASGEF1A RASGEF1B RBFOX2 RBM23 RBM25 RBM45 RCAN3 RCBTB1 RCCD1 RDH10 RESF1 RETREG1 RGPD5 RHBDD3 RHOBTB2 RHOF RICTOR RITA1 RLIM RNF126 RNF146 RNF168 RNF180 RNF26 RPAP2 RPF2 RPL37A RPL6 RPL9 RPS14 RPS18 RPS6KA5 RPS6KB2 RPS6KL1 RRM2 RRM2B RSBN1 RSBN1L RTKN2 RTN2 RTTN RUFY2 RUMY2 SACK1E SAMTOR SAP18 SAP30L SATB2 SBDS SBF1 SCD SCRN2 SDC3 SDHAF3 SDHB SDK2 SDR39U1 SDSL SEC61A2 SEC61G SECISBP2 SEPSECS SERINC2 SERPINF2 SERPINI1 SESN2 SESTD1 SETD1B SFTPB SGCE SGMS2 SGSM1 SGSM2 SGTB SH3BP5 SH3YL1 SIGIRR SIRT3 SIRT5 SKA1 SLC16A6 SLC17A5 SLC20A1 SLC22A15 SLC22A5 SLC25A30 SLC25A34 SLC25A35 SLC25A40 SLC26A4 SLC29A2 SLC30A10 SLC35B3 SLC35B4 SLC35D4 SLC36A1 SLC39A13 SLC41A2 SLC41A3 SLC47A2 SLC4A8 SLC50A1 SLC67A1 SLC6A9 SLC71A2 SLC9A2 SLIRP SMAD3 SMC1B SMDT1 SMIM8 SMOC1 SMPDL3A SMYD2 SNAP47 SNAPC4 SNAPIN SNCA SNRPB2 SOCS4 SORBS1 SORL1 SPATA21 SPATA6L SPC25 SPEN SPRY1 SREK1IP1 SRGAP2B SRI SRMS SRPK2 SS18L1 SSR2 SSR4 SSX1 ST3GAL2 ST6GALNAC4 ST7L STEAP1 STIM2 STK17B STK38 STK38L STK4 STRN4 STXBP4 STXBP6 SULT1C2 SURF2 SUV39H2 SYNE2 SYT14 TACO1 TADA1 TAF1A TAF5L TAF8 TAMM41 TAOK2 TAPT1 TARS3 TASOR2 TBC1D2B TBC1D32 TBC1D8B TBX15 TCF4 TCTN3 TECPR2 TEFM TENT5C TEX101 TEX264 TFB1M TFCP2L1 THAP10 THAP4 THAP6 THAP8 THAP9 THEM6 THUMPD2 TIAL1 TIGD6 TIMM9 TIPRL TK1 TLR2 TM4SF1 TM6SF1 TM9SF3 TMC4 TMC6 TMCO4 TMED3 TMEM11 TMEM120B TMEM125 TMEM131 TMEM138 TMEM143 TMEM144 TMEM169 TMEM175 TMEM184A TMEM185A TMEM192 TMEM260 TMEM44 TMEM51 TMEM69 TMEM79 TMEM86A TMOD1 TNFRSF10B TNFRSF21 TNFRSF25 TOGARAM1 TOP3B TOR1AIP2 TPRG1L TRA2A TRAF3 TRAM2 TRAPPC3 TRERF1 TRIM14 TRIM21 TRIM38 TRIM46 TRIM69 TRIO TRIP10 TRIP11 TRMT10A TRMT61B TRPS1 TRRAP TSC22D3 TSEN34 TSPAN11 TSPAN31 TSPAN6 TTC12 TUSC3 TVP23B TYW5 UBA52 UBE2B UBE2D1 UBE2Q1 UBR1 UBR3 UBR5 UFD1 UIMC1 UPF3A UPRT URB2 URM1 UROD USH1C USP46 UTRN UXS1 VAV2 VCF2 VCPIP1 VCPKMT VPS13B VPS13D VPS9D1 VWDE WASF2 WASHC3 WDR24 WDR31 WDR54 WDR81 WIPI2 WNK1 WNK2 WRN WSB2 XPO4 XYLB YIF1A YIPF1 YPEL2 ZBED8 ZBED8L ZBTB22 ZBTB38 ZBTB43 ZBTB49 ZBTB5 ZC3H13 ZDHHC18 ZDHHC24 ZFAND1 ZFAND4 ZFC3H1 ZFHX2 ZFHX4 ZFP28 ZFYVE21 ZGRF1 ZKSCAN3 ZKSCAN5 ZKSCAN7 ZMAT2 ZMIZ1 ZNF133 ZNF136 ZNF143 ZNF155 ZNF160 ZNF165 ZNF180 ZNF184 ZNF195 ZNF200 ZNF211 ZNF219 ZNF224 ZNF225 ZNF226 ZNF227 ZNF239 ZNF25 ZNF283 ZNF292 ZNF3 ZNF324B ZNF326 ZNF329 ZNF331 ZNF33B ZNF345 ZNF350 ZNF382 ZNF397 ZNF426 ZNF44 ZNF445 ZNF449 ZNF484 ZNF488 ZNF501 ZNF502 ZNF510 ZNF534 ZNF552 ZNF566 ZNF57 ZNF583 ZNF586 ZNF595 ZNF600 ZNF611 ZNF620 ZNF622 ZNF623 ZNF646 ZNF654 ZNF667 ZNF692 ZNF708 ZNF738 ZNF740 ZNF771 ZNF789 ZNF79 ZNF791 ZNF805 ZNF829 ZNF850 ZNF852 ZNF880 ZNF888 ZNF93 ZNG1C ZNG1E ZSCAN12 ZSCAN21 ZSCAN9 ZSWIM4

Column: Table_1.xlsx-Sheet1-Symbol
Caption: the long-read data. The PCR primers are shown schematically ( Figure 3C ; see **Supplemental Table S1**)  Click here for additional data file
Genes (1174): A4GALT AAAS AADAT AASDH ABCA5 ABCC4 ABHD11 ABHD5 ABTB1 ACAT1 ACD ACOT2 ACP3 ACTMAP ACTN4 ADAM28 ADAMTSL5 ADAT2 ADCK5 AFAP1L1 AFG2A AGO3 AGO4 AGXT AHNAK AK3 AKAP19 AKAP8 AKR1A1 AKT1 ALDH3B1 ALS2CL AMFR ANKRD36 ANO5 ANP32B APOB APOL1 APOL2 ARG2 ARHGAP21 ARHGAP33 ARHGAP45 ARHGEF3 ARID4A ARID5A ARID5B ARL5B ARL6 ARMCX3 ARV1 ARVCF ASB3 ASCC1 ASMTL ASTE1 ATAD3A ATF1 ATL1 ATM ATP10D ATP11A ATP11B ATP2C2 ATP6V0D1 ATRX ATXN1 ATXN7L1 ATXN7L2 AURKB AXIN1 BAP1 BBIP1 BBS4 BCAM BCL2L11 BCL9L BCOR BCS1L BICRAL BIRC3 BLTP2 BMP3 BMP4 BMS1 BOK BORCS5 BPHL BPNT2 BRINP1 BRWD3 BTBD9 BTD BTN2A2 BUD13 BYSL C17orf75 C18orf54 C1D C1orf174 C1orf52 C1orf56 C4BPA C6orf62 CA13 CA5A CA8 CAMKMT CAMSAP1 CARD10 CASP7 CBLC CBX3 CCDC142 CCDC187 CCDC25 CCDC32 CCDC57 CCDC77 CCDC88A CCDC88C CCDC90B CCNA2 CCNG2 CCZ1 CD55 CD63 CDC42BPA CDH26 CDK10 CDKAL1 CDKN2B CDS1 CDYL CENPC CENPE CENPI CENPQ CENPT CENPX CEP104 CEP126 CEP128 CEP170 CEP44 CEP57L1 CEP85L CEP97 CERS6 CERT1 CFAP36 CFL2 CGRRF1 CHIC2 CHMP4C CHN1 CHST12 CIAO2A CISD1 CITED2 CIZ1 CKMT1A CKMT1B CLASP2 CLCN4 CLDN4 CLIC4 CLIP1 CLP1 CLPB CLPTM1L CNEP1R1 CNKSR1 CNRIP1 CNTRL COIL COL1A1 COL22A1 COL4A4 COX17 COX4I1 COX5A COX6C COX7A2 COX7A2L COX7B CPEB2 CPLX1 CPT1A CRACR2B CRISPLD2 CRYBG3 CRYM CSNK1G3 CSRNP3 CTSF CWC27 CXCR4 CYB5R4 CYP2J2 CYP3A5 DBNDD1 DCBLD1 DCHS1 DCPS DCTN3 DDA1 DDAH2 DDB2 DDX59 DDX6 DDX60L DEGS1 DENND4B DENND6B DERL3 DHFR2 DHX40 DIMT1 DLG5 DMAC2 DMXL2 DNAH14 DNAJC13 DNAJC2 DNASE1 DOCK10 DOCK11 DOHH DSG2 DSTYK DTNB DTNBP1 DTYMK DUSP10 DUSP12 DUSP14 DUSP15 DUSP22 DYNC2H1 DYNC2I1 DYRK1A DYRK2 DYRK3 E2F1 E2F2 E2F4 EEF2K EEF2KMT EEFSEC EFHC1 EHD3 EIF2A EIF2AK4 EIF2S2 EIF3G ELAPOR2 ELOB ELOC ELOVL5 EMC2 EML3 ENAH ENGASE ENO2 ENOSF1 ENPP5 ENTPD3 ENTPD5 ENTPD8 EOGT EPB41L1 EPB41L3 EPC1 EPC2 EPG5 EPHA2 EPHB1 EPHX2 EPM2AIP1 EPS8L3 ERCC1 ERCC4 ERI1 ERMP1 ESCO1 ESCO2 ESD ESYT2 ETAA1 ETNK1 EXOG EYA4 F12 FAM133B FAM169A FAM171B FAM217B FAM219A FAM219B FAM3A FAM3B FAM76B FAM81A FANCL FAP FAR2 FARSB FASTK FAT1 FAXDC2 FBL FBRS FBXL2 FBXL20 FBXL4 FBXO30 FBXO32 FBXO41 FBXO42 FBXO8 FBXW2 FERRY3 FGF9 FHDC1 FHIP2A FHIP2B FIGN FILIP1L FKBP3 FKRP FKTN FNBP1 FOS FOXA3 FRAS1 FREM1 FRMD3 FRS2 FRY FTSJ1 FUCA2 FUT2 GABARAPL2 GABRA2 GABRB2 GAD1 GALE GALM GALNT16 GALNT7 GARRE1 GBA2 GCFC2 GEM GFUS GHITM GID8 GINS2 GK5 GLO1 GLRB GLT8D1 GLYCTK GMCL1 GMEB2 GNA12 GNB2 GNL3L GNPDA2 GON7 GPHRB GRB7 GRHL1 GRIK2 GRM2 GSTK1 GTF2B GTF2H2 GTPBP8 GTSF1 GUCY1A1 GYG1 H6PD HAS3 HAUS8 HECTD2 HECW2 HELB HELQ HEMK1 HENMT1 HIKESHI HINT1 HIPK1 HIPK3 HK2 HNRNPH1 HOXA3 HOXB7 HPS5 HPSE HROB HS6ST1 HSF2BP HSPA12A HSPG2 HTRA2 HUS1 ICE1 IFI27L1 IFIT3 IFT25 IFT46 IFT57 IFT74 IGF1R IGFBP5 IGFBPL1 IGSF10 IGSF11 IKBKG IL10RA IL17RD IL22RA1 ILDR2 INA ING1 INO80E INPP5B INPP5J INTU IQCE IRAK4 IRF1 IRF5 ISCA1 ISYNA1 ITGB3BP ITPR1 ITPR3 ITSN1 ITSN2 JADE2 JAGN1 JMJD8 JOSD1 JRK KAT5 KAT6B KCNA2 KCNK5 KCTD3 KIAA0232 KIAA1143 KICS2 KIF12 KIF13B KIF14 KIF18A KIF1C KIF20B KIF21A KIF21B KIF5A KIF5B KITLG KIZ KLF5 KLHL28 KMT2A KNOP1 KRABD3 KXD1 L3MBTL3 LAMTOR1 LAMTOR5 LARP4B LCLAT1 LCMT1 LCORL LDLRAD1 LETM1 LETMD1 LGR6 LHFPL5 LHX6 LIF LIG4 LINS1 LIPT2 LMAN1 LMBR1L LOC102723996 LPIN3 LPXN LRAT LRATD2 LRP12 LRP4 LRRC75A LRRFIP1 LRRIQ1 LRRN4 LSM12 LSM7 LTO1 LUC7L LYPLAL1 LYRM7 LZIC LZTFL1 LZTS2 MACF1 MAK MAN2A2 MANBAL MAOA MAP2 MAP3K1 MAP3K7CL MAP3K9 MAP9 MAPK14 MAPK8 MAPKAPK2 MAST3 MAST4 MBD4 MBOAT1 MCM9 MCPH1 MCUR1 ME2 ME3 MECR MED13L MED30 MED31 MEIOC MELTF METAP1D METTL17 METTL18 METTL22 METTL2A MFF MFHAS1 MFSD8 MICALL2 MIDEAS MITD1 MKNK1 MLLT10 MLX MMAA MMD MMP14 MMS22L MMUT MORN1 MPHOSPH8 MPP3 MPPE1 MRM3 MRPL1 MRPL17 MRPL32 MRPL48 MRPS10 MRPS18A MRPS22 MRPS23 MRPS31 MRPS5 MRTO4 MSL2 MTBP MTIF3 MTMR1 MTMR11 MTRF1L MTX1 MVD MYDGF MYO3A MYSM1 NAA20 NABP2 NAGK NASP NAV2 NBPF15 NCOA2 NCOA3 NCOA7 NDUFB9 NDUFS6 NDUFS7 NECAB3 NEDD4 NEDD9 NEFH NEIL2 NEK3 NEK8 NFKB1 NFKBIL1 NID1 NINL NIP7 NIPAL1 NIT2 NKAPD1 NKIRAS1 NLRX1 NMI NMRK1 NOD1 NOL8 NOMO1 NOTCH2 NPL NPLOC4 NPRL3 NQO2 NR1D1 NR3C2 NRCAM NRF1 NRSN1 NSUN3 NT5DC1 NT5E NTPCR NUAK2 NUB1 NUBPL NUDCD2 NUDT9 NUP42 OARD1 OBI1 OBSL1 ODAD4 OFD1 OGG1 OPTN ORC6 OSBPL11 OSGEPL1 OXA1L OXNAD1 P2RY6 PAAF1 PACS1 PACSIN2 PAH PALM2AKAP2 PAPPA PAPSS2 PAQR3 PARD6B PARK7 PARM1 PARP3 PATZ1 PAXBP1 PAXIP1 PBLD PCDH1 PCDHB5 PCGF2 PCGF5 PCNX1 PDCD5 PDCL3 PDE5A PDP2 PDS5B PDSS2 PDXK PELI2 PER2 PEX13 PGAP2 PGGHG PGM2L1 PGPEP1 PHF12 PHF21A PHLDB3 PHLPP1 PI4KA PIGC PIGU PIGV PIK3IP1 PIKFYVE PIM2 PIP4K2B PIP4P2 PITHD1 PITPNA PJA2 PLA2G6 PLCB4 PLD1 PLEK2 PLEKHA2 PLEKHA8 PLEKHB1 PLEKHM2 PLK3 PLXDC2 PMPCB PNISR PNLDC1 PNPLA3 PNPLA7 POLE2 POLG2 POLH POLK POLQ POLR1G POM121 POM121C POPDC1 POU2AF3 PPCDC PPCS PPFIA1 PPIG PPL PPP1CA PPP1R13B PPP1R13L PPP1R7 PPP2R3C PPRC1 PRDX4 PRDX5 PRELID2 PRICKLE2 PRIMPOL PRKAG1 PRKCD PROC PRR3 PRRT3 PRSS1 PRSS2 PRSS8 PRXL2A PSMA5 PSMB5 PSMB6 PSMB9 PSMC1 PSPH PTAR1 PTCD2 PTCH1 PTPN6 PTPN9 PTPRH PTTG1 PUS7L PWWP2A PXMP4 QDPR R3HCC1L RAB29 RAB34 RAB36 RAB37 RAB6B RAD51B RAD52 RAD9A RALGAPA1 RALGPS1 RALGPS2 RAP1GAP2 RARB RASGEF1A RASGEF1B RBFOX2 RBM23 RBM25 RBM45 RCAN3 RCBTB1 RCCD1 RDH10 RESF1 RETREG1 RGPD5 RHBDD3 RHOBTB2 RHOF RICTOR RITA1 RLIM RNF126 RNF146 RNF168 RNF180 RNF26 RPAP2 RPF2 RPL37A RPL6 RPL9 RPS14 RPS18 RPS6KA5 RPS6KB2 RPS6KL1 RRM2 RRM2B RSBN1 RSBN1L RTKN2 RTN2 RTTN RUFY2 RUMY2 SACK1E SAMTOR SAP18 SAP30L SATB2 SBDS SBF1 SCD SCRN2 SDC3 SDHAF3 SDHB SDK2 SDR39U1 SDSL SEC61A2 SEC61G SECISBP2 SEPSECS SERINC2 SERPINF2 SERPINI1 SESN2 SESTD1 SETD1B SFTPB SGCE SGMS2 SGSM1 SGSM2 SGTB SH3BP5 SH3YL1 SIGIRR SIRT3 SIRT5 SKA1 SLC16A6 SLC17A5 SLC20A1 SLC22A15 SLC22A5 SLC25A30 SLC25A34 SLC25A35 SLC25A40 SLC26A4 SLC29A2 SLC30A10 SLC35B3 SLC35B4 SLC35D4 SLC36A1 SLC39A13 SLC41A2 SLC41A3 SLC47A2 SLC4A8 SLC50A1 SLC67A1 SLC6A9 SLC71A2 SLC9A2 SLIRP SMAD3 SMC1B SMDT1 SMIM8 SMOC1 SMPDL3A SMYD2 SNAP47 SNAPC4 SNAPIN SNCA SNRPB2 SOCS4 SORBS1 SORL1 SPATA21 SPATA6L SPC25 SPEN SPRY1 SREK1IP1 SRGAP2B SRI SRMS SRPK2 SS18L1 SSR2 SSR4 SSX1 ST3GAL2 ST6GALNAC4 ST7L STEAP1 STIM2 STK17B STK38 STK38L STK4 STRN4 STXBP4 STXBP6 SULT1C2 SURF2 SUV39H2 SYNE2 SYT14 TACO1 TADA1 TAF1A TAF5L TAF8 TAMM41 TAOK2 TAPT1 TARS3 TASOR2 TBC1D2B TBC1D32 TBC1D8B TBX15 TCF4 TCTN3 TECPR2 TEFM TENT5C TEX101 TEX264 TFB1M TFCP2L1 THAP10 THAP4 THAP6 THAP8 THAP9 THEM6 THUMPD2 TIAL1 TIGD6 TIMM9 TIPRL TK1 TLR2 TM4SF1 TM6SF1 TM9SF3 TMC4 TMC6 TMCO4 TMED3 TMEM11 TMEM120B TMEM125 TMEM131 TMEM138 TMEM143 TMEM144 TMEM169 TMEM175 TMEM184A TMEM185A TMEM192 TMEM260 TMEM44 TMEM51 TMEM69 TMEM79 TMEM86A TMOD1 TNFRSF10B TNFRSF21 TNFRSF25 TOGARAM1 TOP3B TOR1AIP2 TPRG1L TRA2A TRAF3 TRAM2 TRAPPC3 TRERF1 TRIM14 TRIM21 TRIM38 TRIM46 TRIM69 TRIM74 TRIO TRIP10 TRIP11 TRMT10A TRMT61B TRPS1 TRRAP TSC22D3 TSEN34 TSPAN11 TSPAN31 TSPAN6 TTC12 TUSC3 TVP23B TYW5 UBA52 UBE2B UBE2D1 UBE2Q1 UBR1 UBR3 UBR5 UFD1 UIMC1 UPF3A UPRT URB2 URM1 UROD USH1C USP46 UTRN UXS1 VAV2 VCF2 VCPIP1 VCPKMT VPS13B VPS13D VPS9D1 VWDE WASF2 WASHC3 WDR24 WDR31 WDR54 WDR81 WIPI2 WNK1 WNK2 WRN WSB2 XPO4 XYLB YIF1A YIPF1 YPEL2 ZBED8 ZBED8L ZBTB22 ZBTB38 ZBTB43 ZBTB49 ZBTB5 ZC3H13 ZDHHC18 ZDHHC24 ZFAND1 ZFAND4 ZFC3H1 ZFHX2 ZFHX4 ZFP28 ZFYVE21 ZGRF1 ZKSCAN3 ZKSCAN5 ZKSCAN7 ZMAT2 ZMIZ1 ZNF133 ZNF136 ZNF143 ZNF155 ZNF160 ZNF165 ZNF180 ZNF184 ZNF195 ZNF200 ZNF211 ZNF219 ZNF224 ZNF225 ZNF226 ZNF227 ZNF239 ZNF25 ZNF283 ZNF292 ZNF3 ZNF324B ZNF326 ZNF329 ZNF331 ZNF33B ZNF345 ZNF350 ZNF382 ZNF397 ZNF426 ZNF44 ZNF445 ZNF449 ZNF484 ZNF488 ZNF501 ZNF502 ZNF510 ZNF534 ZNF552 ZNF566 ZNF57 ZNF583 ZNF586 ZNF595 ZNF600 ZNF611 ZNF620 ZNF622 ZNF623 ZNF646 ZNF654 ZNF667 ZNF692 ZNF708 ZNF738 ZNF740 ZNF771 ZNF789 ZNF79 ZNF791 ZNF805 ZNF829 ZNF850 ZNF852 ZNF880 ZNF888 ZNF93 ZNG1E ZSCAN12 ZSCAN21 ZSCAN9 ZSWIM4

Column: Table_1.xlsx-Sheet2-Ensembl_ID; Table_1.xlsx-Sheet2-Symbol
Caption: the long-read data. The PCR primers are shown schematically ( Figure 3C ; see **Supplemental Table S1**)  Click here for additional data file
Genes (64): ACTN4 AGO3 ARID5A ATM ATRX BCL2L11 BTN2A2 CDK10 CXCR4 DENND6B E2F4 ENTPD5 ERCC1 FBXO42 FBXO8 FOXA3 GRIK2 HK2 HOXA3 HOXB7 IGF1R IRF1 KAT5 KMT2A LGR6 LIG4 MAP3K1 MAPK14 MBD4 METTL22 NDUFS6 NEDD4 NFKB1 NFKBIL1 NOTCH2 NPRL3 ODAD4 PARP3 PDCD5 PLA2G6 PLEK2 PNISR POLE2 POLG2 POM121 PRRT3 RAD52 RAD9A RNF168 SERPINI1 SIRT3 SIRT5 SLC16A6 SLC22A5 SLC26A4 SLC41A2 SLC67A1 SULT1C2 SUV39H2 TMEM138 UIMC1 ZNF165 ZNF226 ZSWIM4
